Paper: PMC10756948
Source: Rummagene, which extracts columns of genes from supplementary tables. Genes are given as human symbols even where the study used another organism, and not in the table's order.

Column: JCLA-37-e24982-s001.docx-5-Locus
Caption: of 11 patients with SS (45% males, median age: 73 years) were evaluated (Table **S1**)  Appendix S1  Click here for additional data file
Genes (6): HLA-A, HLA-B, HLA-C, HLA-DQA1, HLA-DQB1, HLA-DRB1
